Paper: PMC10952030
Gene lists read by software from the paper's tables and supplementary files (Rummagene). Names were converted to human gene symbols, whatever the organism studied; row order is not kept.

Column: mmc2.xlsx-Sheet1-Unnamed_4
Genes (170): CD44, AK3, MBP, ITPR1, ATL3, ASPH, SUCLG2, METAP1, PCM1, AKAP10, ZNF451, CHURC1, PIGK, GNS, OSBPL8, SFMBT1, ALDH3A2, PRF1, STK3, ANKRD44, SPTSSA, PCSK5, PTEN, LACTB, HNRNPD, GNAS, STK10, LARP4B, SPOCK2, NELL2, PSEN1, BBS2, ATP13A1, TIPE1, CD163L1, UBTF, FAM168A, GAPT, PHTF1, PDE7A, CXCL13, MYO9A, PAG1, KCNK17, HIVEP3, TASP1, LCOR, MTFR1, BIN2, AKAP13, ADAM10, RAB11FIP1, SUPT20H, CAMK1D, KGD4, LAT2, MELK, JMJD1C, NLN, ARPC5L, BTN3A1, IL16, GIGYF2, CCNY, ANAPC16, HPS4, PTPN7, DGKQ, RNF213, FEN1, CAMK2D, MSRB2, MX2, ZWINT, GRB2, NEDD9, FAM8A1, CYB5D2, B3GALT6, FRMD4A, NECTIN2, SLC45A4, TMEM43, ROR1, ERAP1, RAB8A, RAB37, ITGA9, TM2D3, RICTOR, LAPTM4B, HPCAL1, SPINT2, HSD17B12, ICAM3, ADAM28, GPATCH2L, MPEG1, CCR7, LEPROTL1, ADCY7, DAPP1, TMED5, TIPARP, SNX30, IL4I1, ARF6, KDM6B, CD96, PARP12, HS3ST3B1, ADPGK, CRLF3, GART, SLC39A11, ADAM19, SKP1, CDS2, N4BP1, SKAP1, SPOP, PDE4B, DICER1, PHLDA1, SLC37A1, MYLIP, TFPI, POLR2C, FOXN3, USP47, SLC8A1, TMED4, NLGN1, FAM13A, PRDM1, LAMP3, CRISPLD1, CIITA, PHF20L1, MAP3K14, GATAD2A, OPN3, SKIL, MAPK1, BMP2K, SENP2, CLDND1, CSNK1G1, NLRC5, RPRD1A, ACER3, LEF1, FOXO3, CD4, PTPN18, ZNF12, ZCCHC7, ATP2B1, NAGA, APOB, PNP, NFKBID, PREPL, TRAF3IP3, TTC33, GPHN, OSER1, NFYA, RASSF2, IKZF1
